Source: Rummagene, which extracts columns of genes from supplementary tables. Genes are given as human symbols even where the study used another organism, and not in the table's order.

Genes (18): TRPM3, TRPV6, TRPM7, MCOLN2, TRPM4, TRPM2, TRPC5, TRPC4, PKD2, TRPV3, TRPC6, TRPV5, TRPC3, TRPC1, TRPV2, TRPV1, TRPV4, MCOLN1
Column: ijms-23-07766.nxml--TRPs
Caption: detected. Moreover, TRPs distribute in endothelia progenitors, hematopoietic progenitors, myeloid precursors, and osteoclast precursors (**Table 3**)  TRPs distributed in progenitor cellsTRPC1Myeloid precursorsOsteoclasts precursorsNPCsEPCsTRPC3TRPC4TRPC5TRPC6TRPV1TRPV2TRPV3TRPV4TRPV5TRPV6TRPM2TRPM3TRPM4TRPM7TRPML1TRPML2TRPP2

Paper: PMC9318110
